Source: Rummagene, which extracts columns of genes from supplementary tables. Genes are given as human symbols even where the study used another organism, and not in the table's order.

Genes (24): KCNE1, CACNA1C, HCN4, KCNE3, SCN1B, ABCC9, DPP6, KCNQ1, GPD1L, SCN3B, KCNJ8, GJA5, AKAP9, RYR2, SCN4B, KCNJ2, SCN2B, SNTA1, KCNE2, GINS3, KCNH2, CAV3, SCN5A, CASQ2
Column: v1.xml-TABLE_1B-Gene

Paper: PMC6287643
